Paper: PMC13644063
Gene lists read by software from the paper's tables and supplementary files (Rummagene). Names were converted to human gene symbols, whatever the organism studied; row order is not kept.

Column: 12951_2026_4804_MOESM1_ESM.docx-3-Unnamed_1
Genes (220): A1BG, A2M, ACTB, ACTN1, AFM, AGT, AHNAK, AHSG, ALAD, ALB, ALDOA, AMBP, APCS, APOA1, APOA2, APOA4, APOB, APOC1, APOC2, APOC3, APOD, APOE, APOF, APOH, APOL1, ARF3, C1QB, C1QC, C1R, C1S, C2, C3, C4A, C4B, C4BPA, C5, C6, C7, C8A, C8B, C8G, C9, CALD1, CAP1, CD44, CD5L, CDH13, CFB, CFH, CFI, CLIC1, CLU, CNDP1, CNN2, CNTN1, COL12A1, COL1A2, COL6A1, COL6A2, CP, CPN1, CPN2, CPQ, CYCS, DCN, DMTN, DPP3, ECM1, EEF1A1, EFEMP1, EHD3, ENO1, F10, F11, F13A1, F2, F5, FAH, FBLN1, FCGBP, FCN3, FERMT3, FGA, FGB, FGFR1, FGG, FHL1, FLNA, FN1, GAPDH, GC, GOLGA3, GOLM1, GP1BA, GP5, GPLD1, GSN, GSR, H1-4, H1-5, H2AC4, H2BC12, H3-7, H4C1, HABP2, HBA1, HBB, HBG1, HGF, HGFAC, HNRNPA2B1, HP, HPR, HPX, HRG, HSP90AA1, HSP90B1, HSPA5, HSPA8, IGF1, IGF2, IGFALS, IGFBP3, IGFBP5, IGLL5, ILK, IRAK4, ITGA2B, ITIH1, ITIH2, ITIH3, ITIH4, JCHAIN, KLKB1, KNG1, KRT1, KRT10, KRT14, KRT2, KRT33A, KRT5, KRT6A, KRT9, LAMP2, LBP, LCAT, LCP1, LDHA, LDHB, LGALS3BP, LRG1, LTF, LUM, MAN1C1, MSN, MST1, MYH9, MYL6, NID1, ORM1, ORM2, P4HB, PF4, PFN1, PGLYRP2, PKM, PLG, PON1, POSTN, PPBP, PPP1R2C, PRDX2, PRDX6, PRG4, PROS1, PRSS3, PTX3, RAP1B, RBP4, RPIA, S100A4, SAA4, SELENBP1, SELENOP, SERPINA1, SERPINA3, SERPINA4, SERPINA6, SERPINA7, SERPINB12, SERPINC1, SERPIND1, SERPINE1, SERPINF2, SERPING1, SOD2, SPARC, SPP2, STIP1, TF, TGFBI, THBS1, TIMP1, TLN1, TPM1, TPM3, TPM4, TUBA1A, TUBA4A, TUBB, TUBB1, TXN, UBB, VCL, VCP, VIM, VNN1, VTN, WDR1, YWHAZ

Column: 12951_2026_4804_MOESM1_ESM.docx-4-Upregulated_1
Genes (65): A2M, AHNAK, ALAD, AMBP, APOC3, C1QC, C3, C4BPA, CALD1, CD44, CD5L, CDH13, CNN2, CNTN1, CPQ, CYCS, DMTN, DPP3, ECM1, EFEMP1, FGFR1, FHL1, GC, GOLM1, H1-4, H1-5, H2AC4, H2BC12, HBA1, HBG1, HGF, HGFAC, HNRNPA2B1, IGF1, IGF2, IGFBP3, IGFBP5, IRAK4, ITGA2B, JCHAIN, LAMP2, LCP1, LTF, MAN1C1, MSN, MST1, ORM1, ORM2, PPP1R2C, PRDX2, RBP4, RPIA, S100A4, SAA4, SELENBP1, SERPINA3, SERPING1, SPP2, STIP1, TF, TXN, UBB, VCP, VNN1, VTN

Column: 12951_2026_4804_MOESM1_ESM.docx-5-Protein_name
Genes (9): C3, ECM1, FGFR1, HGF, IGF1, ORM2, RBP4, S100A4, SERPINA3
